Paper: PMC13121019
Source: Rummagene, which extracts columns of genes from supplementary tables. Genes are given as human symbols even where the study used another organism, and not in the table's order.

Column: 42255_2026_1495_MOESM2_ESM.xlsx-Table_S8-Unnamed_4
Genes (1292): AAAS, ABCB1, ABL1, ABRAXAS1, ABRAXAS2, ACTR1A, ACTR2, ACTR3, ACTR8, ACVR1, ACVR1B, ADCY3, AHCTF1, AHR, AJUBA, AK1, AKAP8, AKAP8L, AKAP9, ALKBH4, ALMS1, ANAPC1, ANAPC10, ANAPC11, ANAPC13, ANAPC15, ANAPC16, ANAPC2, ANAPC4, ANAPC5, ANAPC7, ANK3, ANKLE2, ANLN, ANXA11, APBB1, APBB2, APC, APEX2, APPL1, APPL2, ARAP1, ARF6, ARHGEF10, ARHGEF11, ARHGEF2, ARID3A, ARL2, ARL3, ARL8A, ARL8B, ARPP19, ASPM, ASZ1, ATF2, ATM, ATR, ATRIP, AUNIP, AURKA, AURKB, AURKC, AVPI1, AZI2, B9D2, BABAM1, BABAM2, BACH1, BAG6, BANF1, BANP, BARD1, BAX, BBS4, BCAT1, BCCIP, BCL2L1, BCL2L11, BECN1, BEX2, BIN3, BIRC2, BIRC3, BIRC5, BIRC6, BIRC7, BLCAP, BLM, BOD1, BOD1L2, BOLL, BORA, BRCA1, BRCA2, BRCC3, BRD4, BRD7, BRDT, BRINP2, BRINP3, BRIP1, BRSK1, BRSK2, BTG2, BTG4, BTRC, BUB1, BUB1B, BUB3, C2CD3, CAB39, CAB39L, CABLES1, CABLES2, CACUL1, CALM1, CALM2, CALM3, CALR, CAMK1, CAMK2A, CAMK2D, CAMK2G, CAPN3, CARM1, CASP2, CASP8AP2, CATSPERZ, CCAR1, CCAR2, CCDC124, CCNA1, CCNA2, CCNB1, CCNB1IP1, CCNB2, CCNB3, CCND1, CCND2, CCND3, CCNDBP1, CCNE1, CCNE2, CCNF, CCNG1, CCNG2, CCNH, CCNK, CCNO, CCNT1, CCNT2, CCNY, CCP110, CCPG1, CCSAP, CD2AP, CDC123, CDC14A, CDC14B, CDC16, CDC20, CDC23, CDC25A, CDC25B, CDC25C, CDC26, CDC27, CDC34, CDC45, CDC5L, CDC6, CDC7, CDC73, CDCA2, CDCA3, CDCA5, CDCA8, CDH13, CDK1, CDK11A, CDK11B, CDK14, CDK2, CDK20, CDK2AP1, CDK3, CDK4, CDK5, CDK5RAP2, CDK5RAP3, CDK6, CDK7, CDKN1A, CDKN1B, CDKN1C, CDKN2A, CDKN2B, CDKN2C, CDKN2D, CDKN3, CDT1, CECR2, CENPA, CENPC, CENPE, CENPF, CENPH, CENPI, CENPK, CENPL, CENPM, CENPN, CENPO, CENPP, CENPQ, CENPS, CENPT, CENPU, CENPV, CENPW, CEP120, CEP126, CEP135, CEP152, CEP164, CEP192, CEP250, CEP290, CEP41, CEP43, CEP55, CEP57, CEP57L1, CEP63, CEP70, CEP72, CEP76, CEP78, CETN1, CETN2, CETN3, CGREF1, CGRRF1, CHAF1A, CHAF1B, CHAMP1, CHD3, CHD4, CHEK1, CHEK2, CHFR, CHMP1A, CHMP1B, CHMP2A, CHMP2B, CHMP3, CHMP4A, CHMP4B, CHMP4C, CHMP5, CHMP6, CHMP7, CHTF18, CHTF8, CIB1, CINP, CIT, CKAP2, CKAP5, CKS1B, CKS2, CLASP1, CLASP2, CLIP1, CLOCK, CLSPN, CLTC, CLTCL1, CNEP1R1, CNOT1, CNOT10, CNOT11, CNOT12, CNOT2, CNOT3, CNOT4, CNOT6, CNOT6L, CNOT7, CNOT8, CNOT9, CNTD1, CNTRL, CNTROB, CPAP, CRADD, CREBL2, CRLF3, CROCC, CSNK1A1, CSNK1D, CSNK1E, CSNK2A1, CSNK2A2, CTCFL, CTDNEP1, CTDP1, CTNNB1, CUL1, CUL2, CUL3, CUL4A, CUL4B, CUL5, CUL7, CUZD1, CXCL8, CYLD, CYP26B1, CYP27B1, DAB2IP, DAPK3, DAZL, DBF4, DBF4B, DCLRE1A, DCLRE1B, DCTN1, DCTN2, DCTN3, DDIAS, DDIT3, DDX11, DDX4, DEUP1, DGKZ, DHCR24, DHFR, DIAPH2, DIS3L2, DIXDC1, DLG1, DLGAP5, DMC1, DMRTC2, DMTF1, DNA2, DNM2, DNMT3A, DPEP3, DSCC1, DSN1, DST, DTL, DTYMK, DUSP1, DYNC1H1, DYNC1I2, DYNC1LI1, DYNLL1, DYNLT1, DYNLT3, E2F1, E2F2, E2F3, E2F4, E2F6, E2F7, E2F8, E4F1, ECRG4, ECT2, EGFL6, EID1, EIF2AK4, EIF4E, EIF4EBP1, EIF4G2, EMD, EML1, EML4, ENSA, ENTR1, EP300, EPS8, ERBIN, ERCC4, ERCC6L, EREG, ERF, ERH, ERN1, ESCO1, ESCO2, ESPL1, EVI5, EXD1, EXO1, EYA1, EZH2, EZR, FAM32A, FANCA, FANCD2, FANCG, FANCI, FANCM, FAP, FASTKD4, FBXL15, FBXL7, FBXO31, FBXO43, FBXO5, FBXO6, FBXW11, FBXW5, FBXW7, FER, FGF10, FIGN, FKBP6, FLNA, FMN2, FOXM1, FOXN3, FOXO4, FSD1, FYRD1, FZR1, GADD45A, GADD45GIP1, GAK, GAS1, GAS2, GAS2L1, GAS2L2, GAS2L3, GAS6, GAS7, GEM, GFI1, GIGYF2, GINS1, GINS2, GML, GMNC, GMNN, GNAI1, GNAI2, GNAI3, GOLGA2, GORASP1, GPER1, GPR132, GPS1, GPS2, GPSM2, GSK3B, GSPT1, GSPT2, GTPBP8, GTSE1, H1-8, H2AX, HACE1, HASPIN, HAUS1, HAUS2, HAUS3, HAUS4, HAUS5, HAUS6, HAUS7, HAUS8, HBP1, HCFC1, HDAC3, HDAC8, HELLS, HEPACAM, HEPACAM2, HFM1, HGF, HINFP, HJURP, HMG20B, HMGA2, HMMR, HORMAD1, HORMAD2, HRAS, HSF1, HSP90AA1, HSPA2, HTT, HUS1, HUS1B, ID2, ID4, IFNG, IFNW1, IKZF1, IL12A, IL12B, ILK, INCENP, ING1, ING2, ING4, INHA, INHBA, INO80, INSM1, INTS13, INTS3, INTS7, IQGAP3, IRF1, IRF6, IST1, ITGB1, ITGB3BP, JAG2, JMY, JTB, KASH5, KAT2B, KATNA1, KATNB1, KCTD11, KDM8, KHDRBS1, KIAA0753, KIF11, KIF13A, KIF14, KIF15, KIF18A, KIF18B, KIF20A, KIF20B, KIF22, KIF23, KIF25, KIF2A, KIF2B, KIF2C, KIF3B, KIF4A, KIF4B, KIFC1, KIZ, KLF11, KLHDC3, KLHL13, KLHL21, KLHL22, KLHL42, KLHL9, KLK10, KLLN, KMT2E, KMT5A, KNL1, KNSTRN, KNTC1, KPNB1, KRT18, LAMTOR1, LAMTOR2, LAMTOR3, LAMTOR4, LAMTOR5, LATS1, LATS2, LFNG, LIG1, LIG3, LIG4, LIN37, LIN52, LIN54, LIN9, LLGL1, LLGL2, LMLN, LMNA, LPIN1, LRRCC1, LZTS1, LZTS2, M1AP, MACF1, MAD1L1, MAD2L1, MAD2L1BP, MAD2L2, MAEA, MAEL, MAGI2, MAJIN, MAP10, MAP2K1, MAP2K6, MAP3K20, MAP3K8, MAP4, MAP9, MAPK1, MAPK12, MAPK13, MAPK14, MAPK3, MAPK4, MAPK6, MAPK7, MAPKAPK2, MAPRE1, MAPRE2, MAPRE3, MARF1, MARK4, MARVELD1, MASTL, MAU2, MCIDAS, MCM10, MCM2, MCM3, MCM4, MCM5, MCM6, MCM7, MCM8, MCMBP, MCPH1, MCTS1, MDC1, MDM2, MDM4, MEI1, MEIOB, MELK, MEN1, MFN2, MIS12, MIS18A, MIS18BP1, MISP, MITD1, MKI67, MLF1, MLH1, MLH3, MLST8, MNAT1, MND1, MNS1, MOS, MOV10L1, MPLKIP, MRE11, MRPL41, MSH2, MSH3, MSH4, MSH5, MSH6, MTBP, MTOR, MUC1, MYBL2, MYC, MYH10, MYH9, MYOG, NAA50, NABP1, NABP2, NAE1, NASP, NBN, NCAPD2, NCAPD3, NCAPG, NCAPG2, NCAPH, NCOR1, NDC1, NDC80, NDE1, NDEL1, NEDD1, NEDD9, NEK1, NEK11, NEK2, NEK3, NEK4, NEK6, NEK7, NEK9, NES, NINL, NIPBL, NKX3-1, NLRC4, NOLC1, NOTCH2, NOX5, NPAT, NPM1, NR2C2, NSL1, NSMCE2, NSUN2, NTMT1, NUDC, NUF2, NUMA1, NUP107, NUP133, NUP153, NUP155, NUP160, NUP188, NUP205, NUP210, NUP214, NUP35, NUP37, NUP42, NUP43, NUP50, NUP54, NUP58, NUP62, NUP85, NUP88, NUP93, NUP98, NUSAP1, ODF2, OFD1, OIP5, OPTN, ORC1, ORC2, ORC3, ORC4, ORC5, ORC6, OSGIN2, OVOL1, P3H4, PA2G4, PAFAH1B1, PAK1, PAK2, PAK3, PAK4, PAK5, PAK6, PARD3, PARD3B, PARD6A, PARD6B, PARD6G, PAX6, PBK, PBRM1, PCBP4, PCM1, PCNA, PCNP, PCNT, PDCD2L, PDCD6IP, PDS5A, PDS5B, PEA15, PELO, PFDN1, PHB2, PHF13, PHF8, PHGDH, PHLDA1, PIBF1, PIDD1, PIK3C3, PIM1, PIM2, PIM3, PIMREG, PIN1, PINX1, PIWIL1, PIWIL2, PIWIL3, PIWIL4, PKD1, PKD2, PKMYT1, PKN2, PLAGL1, PLCB1, PLD6, PLK1, PLK2, PLK3, PLK4, PLK5, PMF1, PML, PNPT1, POC5, POGZ, POLA1, POLA2, POLE, POLE2, POM121, POM121C, PPAT, PPM1A, PPM1D, PPM1G, PPP1CA, PPP1CB, PPP1CC, PPP1R12A, PPP1R12B, PPP1R15A, PPP1R1C, PPP1R9B, PPP2CA, PPP2R1A, PPP2R2A, PPP2R2D, PPP2R3B, PPP2R5C, PPP3CA, PPP5C, PPP6C, PRC1, PRCC, PRDM5, PRDM9, PRIM1, PRIM2, PRKAA1, PRKAA2, PRKAB1, PRKAB2, PRKACA, PRKAG1, PRKAG2, PRKAG3, PRKAR1A, PRKAR2B, PRKCA, PRKCB, PRKCD, PRKCE, PRKDC, PRMT1, PRNP, PRPF19, PRPF40A, PRR5, PSMA1, PSMA2, PSMA3, PSMA4, PSMA5, PSMA6, PSMA7, PSMB1, PSMB10, PSMB2, PSMB3, PSMB4, PSMB5, PSMB6, PSMB7, PSMB8, PSMB9, PSMC1, PSMC2, PSMC3, PSMC3IP, PSMC4, PSMC5, PSMC6, PSMD1, PSMD10, PSMD11, PSMD12, PSMD13, PSMD14, PSMD2, PSMD3, PSMD4, PSMD5, PSMD6, PSMD7, PSMD8, PSMD9, PSME1, PSME2, PSME3, PSMF1, PSMG2, PSRC1, PTEN, PTP4A1, PTPA, PTPN11, PTPN6, PTPRC, PTTG1, PTTG2, PYHIN1, RAB11A, RAB11FIP3, RAB11FIP4, RAB1A, RAB35, RAB6C, RAB8A, RABGAP1, RACGAP1, RACK1, RAD1, RAD17, RAD21, RAD21L1, RAD50, RAD51, RAD51B, RAD51C, RAD51D, RAD54B, RAD54L, RAD9A, RAD9B, RAE1, RALA, RALB, RAN, RANBP1, RANBP2, RANGAP1, RASA1, RASSF1, RASSF2, RASSF4, RB1, RB1CC1, RBBP4, RBBP8, RBL1, RBL2, RBM38, RBM7, RCBTB1, RCC1, RCC2, REC114, REC8, RECQL5, REEP3, REEP4, RFWD3, RGCC, RGS14, RGS2, RHEB, RHNO1, RHOA, RHOB, RHOC, RHOU, RIDA, RIF1, RINT1, RNF2, RNF212, RNF8, ROCK2, ROPN1B, RPA1, RPA2, RPA3, RPA4, RPRM, RPS27, RPS27A, RPS27L, RPS3, RPS6, RPS6KA1, RPS6KA3, RPS6KB1, RPTOR, RRAGA, RRAGB, RRAGC, RRAGD, RRM1, RRM2, RRS1, RSPH1, RTEL1, RUVBL1, SAC3D1, SACK1D, SART1, SASS6, SBDS, SCIMP, SDCCAG8, SEC13, SEH1L, SENP5, SESN1, SETDB2, SETMAR, SFI1, SFN, SGO1, SGO2, SGSM3, SIAH1, SIAH2, SIK1, SIRT2, SIRT7, SKA1, SKA2, SKA3, SKIL, SKP1, SKP2, SLBP, SLC26A8, SLC2A8, SLC39A5, SMAD3, SMARCA4, SMARCAD1, SMARCB1, SMC1A, SMC1B, SMC2, SMC3, SMC4, SMC5, SMPD3, SNX18, SNX33, SNX9, SON, SOX11, SOX2, SOX4, SPAG5, SPAST, SPATA22, SPC24, SPC25, SPDL1, SPDYA, SPDYC, SPECC1L, SPICE1, SPIN1, SPIN2A, SPIN2B, SPIRE1, SPIRE2, SPO11, SPOUT1, SPRY1, SPRY2, SPTBN1, SRC, SSNA1, STAG1, STAG2, STAG3, STAMBP, STARD9, STEAP3, STIL, STK10, STK11, STK24, STK26, STMN1, STOX1, STRA8, STRADA, STRADB, SUGT1, SUN1, SUN2, SUPT5H, SUV39H1, SUV39H2, SYCE1, SYCE1L, SYCE2, SYCE3, SYCP1, SYCP2, SYCP3, SYF2, SYNE4, TACC1, TADA3, TAF1, TAF1L, TAF2, TAOK1, TAOK2, TAOK3, TCF7L2, TDRD1, TDRD12, TDRD9, TDRKH, TENT4A, TENT4B, TERB1, TERB2, TERF1, TERF2, TET2, TEX11, TEX12, TEX14, TEX15, TEX19, TFDP1, TFDP2, TFDP3, TGFB1, TGFB2, TGFBR1, THAP1, THAP5, THBS1, TICRR, TIMELESS, TIPIN, TIPRL, TLK1, TLK2, TMEM250, TMPRSS11A, TNKS, TOP2A, TOP2B, TOP3A, TOP6BL, TP53, TP53BP1, TP53BP2, TP53INP1, TP63, TP73, TPD52L1, TPR, TPX2, TRIAP1, TRIM21, TRIM71, TRIOBP, TRIP13, TRNP1, TSC1, TSC2, TSG101, TSPYL2, TTC19, TTC28, TTK, TTN, TTYH1, TUBA1A, TUBA4A, TUBB, TUBB1, TUBB3, TUBB4A, TUBB4B, TUBE1, TUBG1, TUBGCP2, TUBGCP3, TUBGCP4, TUBGCP5, TUBGCP6, TUSC2, TXLNG, TXNIP, TXNL4A, TXNL4B, TYMS, UBA3, UBA52, UBB, UBC, UBE2B, UBE2C, UBE2D1, UBE2E1, UBE2I, UBE2L3, UBE2S, UBR2, UHMK1, UHRF1, UHRF2, UIMC1, UPF1, URGCP, USH1C, USP16, USP17L2, USP2, USP22, USP28, USP3, USP33, USP37, USP39, USP44, USP8, USP9X, UTP14C, UVRAG, VASH1, VCPIP1, VPS4A, VPS4B, VRK1, WAC, WAPL, WASHC5, WASL, WBP2NL, WDR43, WDR6, WDR62, WDR81, WEE1, WEE2, WNT10B, WNT9A, WTAP, XIAP, XPC, XPO1, XRCC2, XRCC3, YEATS4, YWHAE, YWHAG, ZBTB49, ZC3HC1, ZFHX3, ZFP42, ZFYVE19, ZFYVE26, ZMYND11, ZNF16, ZNF207, ZNF268, ZNF318, ZNF365, ZNF385A, ZNF503, ZNF830, ZNRD2, ZPR1, ZW10, ZWILCH, ZWINT

Column: 42255_2026_1495_MOESM2_ESM.xlsx-Table_S8-Unnamed_14
Genes (695): AACS, ABAT, ABCC8, ABL1, ABR, ACHE, ACSL3, ACSL4, ACVR1C, ADA, ADAM8, ADAM9, ADCY5, ADCYAP1, ADIPOQ, ADORA1, ADORA2B, ADRA2A, ADRA2B, ADRA2C, AGT, AGTR1, AGTR2, AIM2, ALOX12B, ALOX15B, ANG, ANGPT1, ANKRD1, ANO1, ANPEP, ANXA1, ANXA4, ANXA5, AP1G1, APBB1, APLN, APOA1, APOA2, AQP1, ARF1, ARFIP1, ARHGEF7, ARL2, ARL2BP, ARRB1, ASIC1, ATG5, ATP13A2, ATP2A2, ATP6AP1, AVP, AVPR1A, AVPR2, B4GALT1, BAD, BANK1, BCR, BLK, BMAL1, BMP6, BMP8A, BRAF, BRSK2, BTN2A2, C1QTNF1, C1QTNF12, C1QTNF3, C2CD2L, C2CD4A, C2CD4B, C2CD4C, C2CD4D, C5, C5AR2, CACNA1A, CACNA1C, CACNA1D, CACNA1E, CACNA1G, CACNA1H, CACNA1I, CACNA2D2, CADM1, CADPS2, CAMK2A, CAMP, CAPN10, CARD8, CARMIL2, CARTPT, CASP1, CASP5, CBARP, CCK, CCKAR, CCL19, CCL3, CCL5, CCR2, CCR7, CD14, CD2, CD244, CD274, CD276, CD300A, CD34, CD38, CD40, CD40LG, CD58, CD74, CD84, CDK16, CDK5, CDK5R2, CEACAM1, CFTR, CHD7, CHGA, CHIA, CHMP2A, CHMP3, CHMP6, CHRNA3, CHRNA4, CHRNA6, CHRNB2, CHRNB4, CIDEA, CLASP1, CLASP2, CLEC4E, CLEC5A, CLEC6A, CLEC9A, CLOCK, CLTRN, CNR1, COMT, CORIN, CPB2, CPLANE2, CPLX1, CPLX2, CPLX3, CPLX4, CPT1A, CREB1, CRH, CRHBP, CRHR1, CRHR2, CRISP1, CRP, CRTAM, CRY1, CSF1R, CSN2, CX3CL1, CXCL12, CYBA, CYP4A11, CYP4F2, DNAJC1, DNM1L, DOC2A, DOC2B, DPH3, DPYSL2, DRD2, DRD3, DRD4, DTNBP1, EDN1, EDN3, EDNRB, EFNA5, EGF, ENSA, ENY2, EP300, EPHA5, ERBB3, ERP29, EXOC1, EXPH5, EZR, F2R, F2RL1, FAM170B, FAM3D, FBLN1, FCER1A, FCER1G, FCN1, FER, FERRY3, FES, FFAR1, FFAR2, FFAR3, FFAR4, FGA, FGB, FGF10, FGF23, FGG, FGR, FKBP1B, FMR1, FN1, FOXA2, FOXF1, FOXL2, FOXP1, FOXP3, G6PC2, GAB2, GABBR1, GAL, GALR1, GAS6, GATA3, GBP1, GCG, GCK, GDF9, GDNF, GHRH, GHRHR, GHRL, GHSR, GIP, GIPR, GJA1, GJA5, GLMN, GLP1R, GLRA1, GLUD1, GLUL, GNAS, GOLPH3, GOLPH3L, GPAM, GPER1, GPLD1, GPR27, GPR68, GRIK5, GRK2, GRM7, GSDMD, HADH, HAP1, HAVCR2, HCAR2, HCRT, HFE, HGS, HIF1A, HLA-DRB1, HLA-DRB3, HLA-DRB4, HLA-DRB5, HLA-E, HMGB1, HMGCR, HMGN3, HMOX1, HNF4A, HRH3, HTR1A, HTR1B, HTR2A, HTR2B, HTR2C, HYAL2, ICA1, IFNA2, IFNAR1, IFNG, IGF1, IL10, IL11, IL13, IL13RA2, IL17A, IL17F, IL17RA, IL17RB, IL17RC, IL1A, IL1B, IL1RAPL1, IL2, IL26, IL33, IL33R, IL36RN, IL4, IL4R, IL5, IL6, ILDR1, INHA, INHBA, INHBB, INS, IQCF1, IRF3, IRS1, IRS2, ISL1, ITPR1, ITPR2, ITPR3, JAK2, KCNA2, KCNA5, KCNB1, KCNC2, KCNC4, KCNG2, KCNJ11, KCNMB4, KCNN4, KCNQ1, KCNS3, KDM5B, KISS1, KISS1R, KNG1, KRT20, LACRT, LAMP1, LEP, LGALS9, LGI3, LGR4, LIF, LILRB1, LLGL1, LLGL2, LPL, LRP5, LRRK2, LYN, MAOB, MAP2K6, MAPK11, MAPK14, MAPK9, MARCKS, MCU, MEF2C, MIDN, MIF, MMP13, MPC2, MTNR1A, MTNR1B, MYO18A, MYO6, MYRIP, NAPA, NCOA6, NCS1, NDUFAF2, NEUROD1, NF1, NHERF1, NKX3-1, NKX6-1, NLGN1, NLGN2, NLRP1, NLRP10, NLRP12, NLRP2, NLRP2B, NLRP3, NLRP6, NMB, NMU, NNAT, NOD2, NOS1, NOS2, NOTCH1, NPFF, NPHS1, NPPB, NPR1, NPVF, NPY1R, NPY2R, NPY5R, NR0B2, NR1D1, NR1H2, NR1H3, NR1H4, NRG1, NRXN1, NSF, NTRK2, NTSR1, NUCLEOLIN, OPRK1, OPRL1, OPRM1, OR51E2, OSM, OXCT1, OXT, OXTR, P2RX4, P2RX7, P2RY1, P2RY12, P2RY2, P3H1, PAEP, PAM, PANX1, PASK, PAX8, PCLO, PCP4, PDCD6IP, PDE4C, PDE8B, PDPK1, PDX1, PER2, PFKFB2, PFKL, PFKM, PFN2, PHPT1, PIK3C3, PIM3, PINK1, PLA2G10, PLA2G1B, PLA2G6, PLA2R1, PLB1, PLCB1, PML, PNKD, POFUT2, POMC, POMZP3, POSTN, PPARD, PPIA, PPID, PPP1R9A, PPP3CA, PPP3CB, PRAM1, PRKCA, PRKCE, PRKCQ, PRKCZ, PRKN, PSMD9, PTAFR, PTGER3, PTGER4, PTGS1, PTPN11, PTPN22, PYCARD, PYDC1, PYDC2, RAB11FIP1, RAB11FIP3, RAB11FIP5, RAB15, RAB21, RAB26, RAB27A, RAB27B, RAB2B, RAB33B, RAB3A, RAB3B, RAB3C, RAB3D, RAB3GAP1, RAB5A, RAB7A, RAB8B, RAB9A, RABGEF1, RAC2, RALA, RALB, RAP1A, RAPGEF3, RAPGEF4, RASGRP1, RASL10B, RBP4, REN, REST, RETN, RFX3, RFX6, RGCC, RHBDD1, RHBDD3, RHBDF1, RHBDF2, RIMS1, RIMS2, RIMS3, RIMS4, RPH3A, RPH3AL, RSAD2, S100A8, S100A9, SAA1, SCAMP5, SCG5, SCIN, SCT, SDC1, SDC4, SDCBP, SEC24A, SERGEF, SERP1, SERPINA10, SFRP1, SGK1, SIDT2, SIRT4, SLAMF1, SLC16A1, SLC18A1, SLC25A4, SLC25A5, SLC25A6, SLC2A1, SLC2A2, SLC30A1, SLC30A8, SLC6A1, SLC8B1, SMAD4, SMPD3, SNAP25, SNCA, SNCAIP, SNCG, SNF8, SNX4, SNX6, SOCS1, SOX11, SOX4, SPHK1, SPINK1, SPINK13, SPINK2, SPINK8, SPTBN1, SPX, SRC, SRCIN1, SREBF1, SRGN, SRI, SSC5D, SSTR5, STAM, STC1, STK39, STX1A, STX1B, STX4, STXBP1, STXBP2, STXBP3, STXBP4, STXBP5, STXBP5L, STXBP6, SYBU, SYK, SYN1, SYT1, SYT10, SYT11, SYT12, SYT13, SYT14, SYT15, SYT16, SYT17, SYT2, SYT3, SYT4, SYT5, SYT6, SYT7, SYT8, SYT9, SYTL1, SYTL2, SYTL3, SYTL4, SYTL5, TAC1, TAC4, TACR1, TACR2, TARDBP, TC2N, TCF7L2, TFAP2B, TFR2, TGFB1, TGFB2, TGFB3, TIAM1, TLR1, TLR10, TLR2, TLR4, TLR5, TLR6, TLR8, TLR9, TMBIM6, TMF1, TNF, TNFRSF11A, TNFRSF14, TNFRSF21, TNFRSF4, TNFRSF9, TNFSF11, TNFSF4, TRAF2, TRAF6, TRH, TRIM16, TRIM27, TRIM6, TRIM9, TRPM2, TRPM4, TRPV4, TRPV6, TSG101, TWIST1, UCN, UCN2, UCP2, UNC13A, UNC13B, UNC13D, UQCC2, UTS2, UTS2R, VAMP2, VAMP3, VAMP7, VAMP8, VEGFC, VPS35, VPS4A, VPS4B, VSNL1, VTCN1, WLS, WNK1, WNK3, WNK4, WNT5A, XBP1, ZAP70, ZC3H12A, ZNF384, ZP2, ZP3, ZP4

Column: 42255_2026_1495_MOESM2_ESM.xlsx-Table_S8-Unnamed_19
Genes (930): ABCA1, ABCA13, ABCB1, ABCB4, ABTB3, ACER2, ACO1, ACTRT1, ACVR2A, ADAMTS17, ADAMTS2, ADCY1, ADCYAP1, ADGRB3, ADRA2A, AFF2, AFG2A, AGA, AGBL1, AGTR1, AHR, AHSG, AIG1, AK5, AKAP11, AKAP7, ALCAM, ALDH8A1, ALX4, AMOT, AMPH, AMY2B, ANGPT1, ANKRA2, ANKRD23, ANKRD33B, ANKRD50, ANKRD6, ANKRD7, ANKS1B, ANO5, ANP32D, ANXA1, APLNR, APOBEC4, APP, ARFGEF1, ARG1, ARHGAP18, ARHGAP42, ARHGEF10L, ARHGEF26, ARL14EP, ARRDC3, ARRDC4, ASCL1, ASF1A, ASNSD1, ASTE1, ATG4C, ATP10B, ATP11C, ATP13A2, ATP5MC3, ATP5PF, ATP6V1G3, ATP8B4, ATXN7L3B, B3GALT2, B3GAT2, BACH1, BBS10, BCAR1, BCKDHB, BIN1, BIRC5, BORA, BPNT2, BRINP3, BTG3, C15orf40, C16orf78, C1QTNF3, C21orf140, C4orf33, C8orf88, C9orf57, CAAP1, CAB39L, CABLES1, CACNA2D1, CACNB2, CALCRL, CALD1, CAPN5, CAPS2, CARS2, CASZ1, CBR4, CC2D2A, CCDC171, CCDC181, CCDC185, CCDC196, CCDC198, CCDC70, CCDC85A, CCDC88C, CCNG1, CCNH, CCSER1, CD180, CD24, CD27, CD36, CD5, CDC14A, CDC14C, CDC42EP3, CDC50B, CDC7, CDCA7L, CDH10, CDH11, CDH12, CDH17, CDH2, CDH20, CDH7, CDH8, CDH9, CDIP1, CDK5RAP2, CDKAL1, CDKN3, CEL, CENPE, CENPW, CEP112, CEP128, CEP170B, CEP44, CFAP100, CFAP298, CFAP47, CFAP90, CHD1, CHODL, CHRM3, CHRM5, CHRNA1, CHRNB4, CHST8, CHSY1, CKMT2, CLDN10, CLIP4, CLRN3, CLVS1, CMC1, CMIP, CMKLR1, CMTM6, CNEP1R1, CNOT1, CNP, CNTN1, CNTN5, CNTN6, CNTNAP5, COBL, COL11A1, COL4A2, COL9A1, COLGALT2, COMMD8, COMMD9, COPG2, COX18, CPEB2, CPOX, CPSF2, CRACD, CRBN, CREG2, CRTAC1, CRYBG3, CSMD1, CSMD3, CTNNA2, CTNNA3, CTNND2, CTSB, CTSC, CTXN3, CTXND1, CUL3, CUX1, CWC15, CYB5R1, CYP20A1, CYP7B1, CYTIP, DACH1, DACH2, DACT2, DAD1, DAP, DAPK1, DAPL1, DBX1, DCDC1, DCK, DCLK2, DCP2, DCTD, DCX, DDAH1, DDR2, DDX10, DDX18, DDX53, DEFA1B, DEPDC4, DGKB, DGUOK, DHRS4, DHX32, DHX36, DICER1, DIO2, DKK2, DLC1, DLG2, DLGAP2, DMAC1, DMD, DMRTA1, DNAH11, DNM3, DOCK10, DOK1, DOK5, DSC3, DTNBP1, DUSP10, DUSP26, DYNC1I1, DYNLRB2, E2F7, EDIL3, EDN2, EDN3, EFNA5, EFS, EGFLAM, EIF1AY, ELAPOR2, ELAVL2, ELOVL6, EMC2, EML5, EML6, EPAS1, EPCIP, EPDR1, EPHA3, EPHA6, EPHA7, EPHB1, ERAP1, ERBIN, ESCO1, ETS2, ETV1, EYA1, FAIM2, FAM13C, FAM181A, FAM241A, FAM47B, FAM47C, FAM76B, FAT1, FAT3, FAT4, FAXC, FBLN7, FBN1, FBXL17, FBXO15, FBXO33, FBXO36, FEM1C, FEZF1, FGF13, FGF20, FGF9, FMN1, FNDC7, FOXA1, FOXB1, FOXD2, FREM1, FRZB, FSCB, FSIP2, FSTL5, FTO, FUT9, FYN, FZD1, GAB4, GABRB3, GABRG2, GABRR2, GAD2, GALNT4, GALNT5, GALNT7, GALNTL6, GATB, GATM, GBE1, GCA, GDAP2, GDF10, GFRA1, GHITM, GINS3, GJA1, GK2, GK3, GLI3, GLP1R, GLRX3, GNAS, GNPDA2, GNPNAT1, GOT2, GPATCH2, GPC5, GPD2, GPM6A, GPR12, GPR37, GRIA1, GRID2, GRIP1, GRIP2, GRXCR1, GSC, GSTCD, GTF3A, GUCY1A2, GUCY2F, GYPC, H2AP, H3-5, HACD4, HACE1, HADH, HCN1, HDAC9, HDDC2, HDX, HEATR5A, HECW1, HERC2, HERC6, HHAT, HHIPL2, HINT1, HIP1, HIPK4, HMGN1, HNRNPD, HPF1, HPS1, HS1BP3, HS3ST1, HS3ST5, HSP90AA1, HSPH1, HTATIP2, HTR1A, HTR1B, HTR2A, HUNK, IAPP, ICA1, ICE1, IFNG, IGFBP3, IGSF1, IGSF3, IKZF2, IL15, IL18RAP, IL1R1, IL1RAP, IL1RAPL1, ING3, INSM2, INTU, IPO5, IPO8, IRAK1BP1, IRF7, ISX, ITCH, IZUMO3, KANK1, KCNA4, KCNE2, KCNK10, KCNN2, KCNU1, KCTD8, KDM4B, KDM4C, KDR, KHDRBS2, KIAA0825, KIF16B, KIF21A, KIF2B, KIF4B, KIF5C, KIZ, KLF12, KLHL1, KLHL29, KNDC1, KPNA5, KRR1, KRTAP15-1, KRTAP19-8, KRTAP20-3, KRTAP21-3, KRTAP22-2, KRTAP23-1, KYNU, L3MBTL4, LACTB2, LAMA2, LAMTOR3, LCT, LDHAL6B, LDLRAD4, LEF1, LHFPL6, LIG4, LIMS1, LINGO2, LIX1, LMBRD1, LMF2, LMNB1, LMO1, LMOD2, LRATD2, LRFN5, LRP1B, LRP8, LRRC17, LRRC40, LRRC4C, LRRN1, LRRN3, LRRTM1, LRRTM3, LTBP1, LTN1, LYSMD4, MAB21L1, MALRD1, MAP2, MAP3K7, MARCKS, MC4R, MCTP2, MDGA2, MECOM, MED16, MED30, MED9, METTL14, METTL4, MEX3C, MFAP5, MID1, MINAR1, MIS18BP1, MMADHC, MMUT, MRC2, MRO, MROH9, MRPL16, MRPS10, MRPS30, MS4A6A, MSMO1, MT1HL1, MTCL1, MTO1, MTUS1, MTUS2, MUC19, MUC4, MYL1, N4BP1, NAA11, NAB1, NAV2, NAV3, NBEA, NDUFAF5, NDUFS6, NEBL, NECTIN3, NEFL, NEGR1, NEK7, NELL1, NELL2, NFXL1, NHLRC3, NHP2, NIPAL2, NKX6-1, NMNAT2, NMT2, NMUR2, NOBOX, NOCT, NOTO, NOVA1, NPAP1, NPL, NPTX2, NPVF, NR0B1, NR2F2, NRDC, NRG3, NRIP1, NRK, NRP1, NTNG1, NTRK1, NTS, NUAK2, NUDCD1, NUDT12, NUP35, NUPR2, NXPH1, OBI1, OCA2, OGDHL, OGFRL1, OLFM3, OLFM4, OLFML2B, OLIG1, OLIG3, ONECUT1, OR13F1, OR2A4, OR2K2, OR4A15, OR4A47, OR4B1, OR4C13, OR4C15, OR4C6, OR52J3, OR5H6, OR8U3, OTUD7A, P2RY1, PABPC4L, PALD1, PALMD, PAM, PBDC1, PCDH10, PCDH11X, PCDH17, PCDH19, PCDH7, PCDH9, PCSK1, PCSK6, PDCD1LG2, PDE1A, PDE3A, PDE4B, PDGFC, PDK1, PDX1, PFDN4, PGAP1, PGM3, PGPEP1L, PHLDA1, PHLPP1, PI15, PIK3C2A, PITX2, PKIA, PKIB, PKP2, PLA2G4A, PLAAT1, PLCZ1, PLEKHA5, PLPPR1, PLS3, PLXNA2, PMFBP1, POLR1A, POM121L12, POU3F4, PPARGC1A, PPFIA2, PPP1CB, PPP1R12A, PRDM1, PRDM5, PREX2, PRIM2, PRKD1, PRMT2, PRMT6, PRMT8, PROM1, PROX1, PRR16, PRR20E, PRR5L, PRUNE2, PSMB5, PTBP2, PTGER2, PTGFR, PTGR3, PTH2R, PTPRD, PTPRK, PTPRR, PTPRZ1, PZP, QTMAN, RAB27A, RAB35, RAB38, RAB3GAP2, RAB9B, RABGAP1L, RAG2, RALYL, RANBP3L, RAP2A, RAPGEF1, RAPGEF2, RARB, RARRES1, RASA1, RASGEF1B, RASSF10, RBFOX1, RBM26, RBP4, RERGL, RGS1, RGS13, RGS18, RGS20, RIBC2, RIF1, RIMS2, RIOX2, RIT2, RND3, RNF208, ROBO1, ROBO2, RPA3, RPS29, RPS6KA5, RRAS2, RRP8, RSL24D1, RSPO3, RTL3, RUNX2, RXRG, RXYLT1, S1PR1, SACK1D, SAMSN1, SAXO1, SC5D, SCFD2, SCLT1, SCOC, SCYL3, SDHAF3, SDK1, SDR16C5, SEMA3D, SEMA6D, SERPINA10, SERPINI2, SERTM2, SETBP1, SFT2D2, SH2D4B, SH3BP5L, SH3GL2, SHISA2, SHTN1, SIM1, SIPA1L1, SLAIN1, SLAIN2, SLC12A2, SLC14A2, SLC16A7, SLC17A6, SLC17A8, SLC24A4, SLC25A24, SLC25A46, SLC26A7, SLC27A6, SLC2A13, SLC35D4, SLC39A12, SLC39A8, SLC41A3, SLC60A2, SLC6A6, SLC9A9, SLCO1A2, SLCO3A1, SLITRK1, SMAD1, SMAP1, SMARCA1, SMPDL3A, SNAPC3, SNCAIP, SNTB1, SNURF, SNX16, SNX29, SNX7, SOWAHD, SPAG17, SPATA13, SPATA16, SPATS1, SPOCK1, SPOPL, SRD5A1, SSTR1, SSTR4, ST14, ST18, ST6GAL1, ST8SIA4, STAU2, STEAP3, STK24, STMN2, STMP1, STT3B, STX19, STXBP3, STXBP6, SUGT1, SULF1, SYBU, SYNPO2, SYPL2, SYT13, SYT14, TACO1, TACR3, TAFA2, TAL2, TANC1, TANK, TARS2, TAS2R16, TAS2R46, TBC1D1, TBC1D32, TBX15, TCAF2, TCIM, TCL1A, TEK, TENT5D, TERF1, TERF2IP, TEX29, TFCP2L1, TFF3, TGFBR3, TGIF2LY, THEMIS, THSD7A, THSD7B, TIAM1, TKT, TLE1, TM2D3, TM9SF4, TMED10, TMEM131L, TMEM132C, TMEM135, TMEM163, TMEM165, TMEM200B, TMEM215, TMPRSS11D, TMPRSS15, TMTC1, TMTC2, TMX1, TNFAIP3, TNFAIP8, TNFRSF11A, TNFSF4, TNNI3K, TNS3, TPH2, TPK1, TRABD2A, TRAF3, TRAF3IP2, TRAM1L1, TRAPPC12, TRERF1, TRIM58, TRIM62, TRIM9, TRIO, TRMT11, TRPC5OS, TRPM3, TRPS1, TSHZ2, TSN, TSPAN13, TSPAN17, TSPAN5, TTC29, TTC34, TTC39C, TTL, TTLL11, TUBE1, TUBGCP3, TWIST1, TXNL1, UBE2D1, UBE2E3, UBE3A, UBE3D, UBTD1, UCHL5, UGT2A1, UNC5D, UNC80, USP38, USPL1, VASH2, VCAM1, VCAN, VCL, VCY1B, VEPH1, VGLL3, VRK2, VSTM2B, VSTM5, VWA3A, VWC2, WDR25, WIPI2, WLS, WSCD2, WWOX, XDH, XIRP2, YPEL2, YTHDC2, ZBBX, ZC3H12B, ZC3H3, ZCCHC12, ZCCHC14, ZCCHC2, ZDHHC2, ZFHX3, ZFP42, ZFPM2, ZIC3, ZKSCAN2, ZMAT4, ZNF236, ZNF25, ZNF251, ZNF281, ZNF32, ZNF326, ZNF365, ZNF407, ZNF518B, ZNF800, ZNF804A, ZNF853, ZSCAN20
